Paper: PMC9589540
Source: Rummagene, which extracts columns of genes from supplementary tables. Genes are given as human symbols even where the study used another organism, and not in the table's order.

Column: 705_2022_5596_MOESM1_ESM.docx-2-Target_genes
Caption: Supplementary table for Tables (PDF 38 kb)
Genes (18): AGPAT4 CD209 CDK2AP1 CLEC4M EBF3 F2RL2 HIF3A KCNIP3 KRTAP4-12 KRTAP4-4 LZTR1 MITF NR6A1 PRRG3 RAB15 TIMP2 TMEM100 TMT1B
